Source: Rummagene, which extracts columns of genes from supplementary tables. Genes are given as human symbols even where the study used another organism, and not in the table's order.

Genes (44): MVD RDH11 GM2A ACAT2 ACACA HSD17B7 DPYSL2 LPIN1 BHLHE40 COL2A1 PCYT2 LSS DLAT PIP4P1 GH1 SQLE FGB PGD EBP ECHDC1 PRL NSDHL PIK3R3 FABP1 MICB SULT2A1 ACOT1 PNPLA3 MT2A LIPA SLC4A11 SERPINE1 ACLY SCD FASN SERPINA3 CYP51A1 ALDOC IL21R GNE PLA2G3 FDPS ACSL3 NAMPT
Column: pone.0105836.s015.xls-canonical_pathways_121gener-Genes
Caption: five biological functions (Table 1 and Table S1) and canonical pathways (Table 2 and **Table S2**)  Canonical pathways and associated genes identified by Ingenuity Pathway Analysis in atorvastatin treated HepG2 cells.(XLS)  Click here for additional data file

Genes (31): ACSL3 HSD17B12 ACSS2 PNPLA3 ACSL4 SULT2A1 DHCR24 TUBB2B FADS2 SERPINA3 SELENOI LIPA FDFT1 COL2A1 LDLR FGB IL21R DDIT4 ACLY PLA2G3 ELOVL6 RDH11 ACAT2 GH1 IDI1 SERPINE1 HSD17B7 AP1M2 HMGCS1 PRL PFKFB4
Column: pone.0105836.s015.xls-canonical_pathways_121gener-Unnamed_3

Genes (18): PLA2G3 SERPINE1 SULT2A1 RDH11 FGB LIPG HSD17B12 FASN ACSL4 LDLR IDI1 UCP2 EBP MSMO1 FABP1 FADS1 CYP51A1 ACSL1
Column: pone.0105836.s015.xls-canonical_pathways_121gener-Unnamed_4

Genes (11): LIPG TM7SF2 ACSL1 SERPINE1 ACOT1 ACACA LDLR HMGCS1 FASN MVK NSDHL
Column: pone.0105836.s015.xls-canonical_pathways_121gener-Unnamed_5

Genes (8): CYP51A1 ACSL1 HMGCR SREBF2 FADS1 ACACA DHCR7 ACSL4
Column: pone.0105836.s015.xls-canonical_pathways_121gener-Unnamed_6

Genes (6): ACSL1 HMGCR SULT2A1 DHCR24 HMGCS1 FASN
Column: pone.0105836.s015.xls-canonical_pathways_121gener-Unnamed_7

Genes (90): BORCS6 ENTREP3 RBCK1 SERPINE1 SCD CTSB ZNF195 LDLR ECH1 FDPS RDH11 MMAB PCSK9 RNF168 ALDOC MT1E SLCO4C1 NSDHL FGB CLCN6 ZNF674 PGD ACSL1 SLC25A1 DTNA SV2A ELOVL6 TACC2 BCL2L11 FADS2 ZNF419 PNPLA3 SQLE DBI MVD MAP1B HMGCS1 UCP2 HMGCR IL21R LSS EBP FABP1 ACSS2 STARD4 PLCXD2 FGFBP3 ACAT2 NEU1 FASN DDIT4 PDP2 C6orf89 MICA COL2A1 P2RY8 SGK2 DHCR7 LIPG BHLHE40 CYP51A1 GNE NPC1L1 ACOT1 ACLY CETN2 CSNK2A3 SULT2A1 HSD17B7 TUBB2B AP1M2 HES6 SREBF2 LPIN1 MICB FLVCR1 WBP2 SNX33 FDFT1 PLA2G3 TP53INP2 PFKFB4 IDH1 DHCR24 PCYT2 SP1 DPYSL2 MVK ACACA FADS1
Column: pone.0105836.s016.doc-0-Unnamed_1
Caption: transcript splice variants were differentially expressed in atorvastatin-treated samples with an FDR of 5% (**Table S3**)  A comprehensive list of the 98 differently expressed splice variants identified by RNA-seq after atorvastatin treatment in HepG2 cells (cut off: l1.2l fold change, 5% FDR).(DOC)  Click here for additional data file

Genes (24): FLVCR1 SLC7A11 SCD NPC1 CTSB MVD LIPA FDFT1 COL2A1 GNE SNX33 NEU1 MT2A ACAT2 RBCK1 FDPS BHLHE40 DPYSL2 UCP2 SERPINE1 LDLR PRL MVK SLC25A1
Column: pone.0105836.s014.xls-diseases_and_bio_functions-Genes
Caption: were subjected to Ingenuity Pathway Analysis. The top five biological functions (Table 1 and **Table S1**)  Biological functions and associated genes identified by Ingenuity Pathway Analysis in atorvastatin treated HepG2 cells.(XLS)  Click here for additional data file

Genes (27): FLVCR1 UCP2 CYP51A1 COL2A1 FDFT1 DBI SCD SLC4A11 FASN NPC1 ACAT2 IL21R PRL MT2A DPYSL2 GNE LIPA NSDHL ACSL3 SQLE MVD SLC7A11 GH1 LDLR CTSB SERPINE1 DHCR7
Column: pone.0105836.s014.xls-diseases_and_bio_functions-Unnamed_3

Genes (29): MAP1B PRL PCSK9 DDIT4 ACAT2 SLC7A11 IL21R UCP2 NPC1 SCD COL2A1 EBP GM2A GH1 CTSB MMAB DPYSL2 MT1E SQLE FASN DHCR7 HMGCR SC5D BHLHE40 FABP1 FDPS IDI1 SNX33 LDLR
Column: pone.0105836.s014.xls-diseases_and_bio_functions-Unnamed_4

Genes (30): ELOVL5 SERPINA3 DHCR7 SCD CTSB LPIN1 EBP DDIT4 FADS2 UCP2 LIPG MICB DHCR24 LDLR HSD17B7 SERPINE1 PRL SNX33 ACAT2 MAP1B ACLY IDI1 SC5D GH1 IL21R FASN TM7SF2 SLC7A11 SLC4A11 COL2A1
Column: pone.0105836.s014.xls-diseases_and_bio_functions-Unnamed_5

Genes (29): ACLY SLC4A11 LPIN1 MAP1B COL2A1 PRL FADS2 GM2A SERPINE1 GH1 FDFT1 LDLR IDH1 SQLE MT1E SC5D ELOVL5 BHLHE40 DBI FASN PGD CTSB PCSK9 DDIT4 IDI1 FABP1 IL21R SREBF2 SERPINA3
Column: pone.0105836.s014.xls-diseases_and_bio_functions-Unnamed_6

Genes (29): NAMPT LDLR ELOVL6 FLVCR1 TRIB3 PLA2G3 FASN SC5D DSTN TM7SF2 FABP1 DBI COL2A1 SREBF2 FDFT1 CTSB GH1 NPC1 LIPG SLC7A11 IL21R MMAB FGB PRL GM2A IDH1 MAP1B SERPINE1 SERPINA3
Column: pone.0105836.s014.xls-diseases_and_bio_functions-Unnamed_7

Genes (30): SERPINE1 CTSB IDI1 MAP1B TM7SF2 LPIN1 ACACA GH1 PCSK9 NAMPT FLVCR1 COL2A1 LIPA GM2A PGD HMGCR PRL ELOVL5 SV2A SC5D SERPINA3 IDH1 MT1E FDPS LDLR STARD4 FASN NPC1 FABP1 ACLY
Column: pone.0105836.s014.xls-diseases_and_bio_functions-Unnamed_8

Genes (25): NAMPT FDFT1 GH1 FLVCR1 LPIN1 TUBB2B CTSB ACLY MAP1B MVK PRL FGB SC5D FADS2 NEU1 NPC1 FASN LIPA SERPINE1 COL2A1 FABP1 MT1E LDLR TM7SF2 LIPG
Column: pone.0105836.s014.xls-diseases_and_bio_functions-Unnamed_9

Genes (29): DLAT MT1E FDPS TM7SF2 PCYT2 SULT2A1 LDLR CTSB ACSL4 HMGCR CYP51A1 FLVCR1 SC5D GH1 ACLY LPIN1 ACACA NEU1 SERPINA3 FDFT1 TUBB2B ELOVL5 NAMPT FABP1 LIPA FASN IL21R PGD SV2A
Column: pone.0105836.s014.xls-diseases_and_bio_functions-Unnamed_10

Genes (24): SC5D DHCR7 FASN FABP1 NAMPT SULT2A1 HMGCR SERPINA3 NPC1L1 CETN2 FLVCR1 LDLR SERPINE1 ACSS2 GH1 MT1E ACOT1 HSD17B7 IDH1 FDFT1 ACLY LIPA NEU1 LPIN1
Column: pone.0105836.s014.xls-diseases_and_bio_functions-Unnamed_11

Genes (21): ACACA DHCR7 LSS FABP1 MT1E NPC1 LIPA CETN2 ACOT1 MVK MICB DHCR24 HMGCR CYP51A1 PGC ACSL4 PGD ELOVL5 GH1 NEU1 CTSB
Column: pone.0105836.s014.xls-diseases_and_bio_functions-Unnamed_12

Genes (23): FLVCR1 EBP PLA2G3 ACSL1 FDFT1 ACACA GH1 FASN LDLR PCYT2 LIPA FABP1 SERPINE1 LIPG CYP51A1 LSS NPC1L1 MT1E LPIN1 PRSS8 ACSL4 SC5D NPC1
Column: pone.0105836.s014.xls-diseases_and_bio_functions-Unnamed_13

Genes (19): SERPINE1 IDH1 FDFT1 FGB MICB CTSB ACACA LDLR LIPA FADS1 ACSL1 MT1E LIPG DHCR7 SLCO4C1 BHLHE40 SC5D FASN ACOT1
Column: pone.0105836.s014.xls-diseases_and_bio_functions-Unnamed_14

Genes (18): SV2A MT1E PGC NAMPT FABP1 LPIN1 HMGCR DHCR24 LSS PGRMC1 MVK FASN NPC1L1 LDLR SERPINE1 GNE ACSL4 DHCR7
Column: pone.0105836.s014.xls-diseases_and_bio_functions-Unnamed_15

Genes (20): SREBF2 ACSL3 HMGCR ACACA CYP51A1 EBP LIPG FADS1 CETN2 FASN TMEM97 BHLHE40 CTSB LDLR SERPINE1 MT1E LSS PGRMC1 MVK LIPA
Column: pone.0105836.s014.xls-diseases_and_bio_functions-Unnamed_16

Genes (17): FASN SERPINE1 FDFT1 MVK MT1E SLC25A1 GNE NPC1L1 CYP51A1 LDLR HMGCR FABP1 PGRMC1 CTSB DSTN PRSS8 TMEM97
Column: pone.0105836.s014.xls-diseases_and_bio_functions-Unnamed_17

Genes (16): LIPG SERPINE1 CYP51A1 FADS2 CTSB FABP1 ACACA CLCN6 ACSL4 GNE ACSL3 ACSL1 PCSK9 PGRMC1 DHCR7 NPC1L1
Column: pone.0105836.s014.xls-diseases_and_bio_functions-Unnamed_18

Genes (12): NAMPT NSDHL TMEM97 LPIN1 HMGCR FGB GM2A ACSL1 SLC25A1 SERPINE1 LSS NPC1L1
Column: pone.0105836.s014.xls-diseases_and_bio_functions-Unnamed_19

Genes (11): MICB SLC25A1 MT1E UCP2 MVK SERPINE1 GNE COL2A1 STARD4 PIP4P1 CYP51A1
Column: pone.0105836.s014.xls-diseases_and_bio_functions-Unnamed_20

Genes (12): CYP51A1 NPC1 ACSL3 LSS MMAB HMGCR UCP2 GH1 FASN MT1E TMEM97 CYB5B
Column: pone.0105836.s014.xls-diseases_and_bio_functions-Unnamed_21

Genes (9): PCSK9 MVK ACLY EBP DBI SERPINE1 SLC25A1 MT1E PNPLA3
Column: pone.0105836.s014.xls-diseases_and_bio_functions-Unnamed_22

Genes (9): STARD4 BHLHE40 PGRMC1 RDH11 PCSK9 PIP4P1 GM2A DSTN ACSL1
Column: pone.0105836.s014.xls-diseases_and_bio_functions-Unnamed_23

Genes (11): FADS2 NPC1L1 CYP51A1 PCSK9 COL2A1 TRIB3 DBI CYB5B ACSL4 FDPS GM2A
Column: pone.0105836.s014.xls-diseases_and_bio_functions-Unnamed_24

Genes (9): GH1 HSD17B7 EBP FABP1 STARD4 PNPLA3 GNE ACACA MSMO1
Column: pone.0105836.s014.xls-diseases_and_bio_functions-Unnamed_25

Genes (10): MT1E MSMO1 STARD4 COL2A1 SLC25A1 FDPS NAMPT PCSK9 LDLR GH1
Column: pone.0105836.s014.xls-diseases_and_bio_functions-Unnamed_26

Genes (8): STARD4 BHLHE40 SERPINE1 NPC1L1 GM2A NPC1 GH1 SULT2A1
Column: pone.0105836.s014.xls-diseases_and_bio_functions-Unnamed_27

Genes (10): LDLR TMEM97 GH1 SGK2 HMGCR ELOVL6 EBP ACLY SCD MSMO1
Column: pone.0105836.s014.xls-diseases_and_bio_functions-Unnamed_28

Genes (10): STARD4 DHCR24 LDLR GH1 NPC1 SULT2A1 PRL MT1E ACLY CYP51A1
Column: pone.0105836.s014.xls-diseases_and_bio_functions-Unnamed_29

Genes (9): SULT2A1 FDPS IL21R UCP2 NPC1 EBP DHCR24 FADS2 STARD4
Column: pone.0105836.s014.xls-diseases_and_bio_functions-Unnamed_30

Genes (7): EBP CTSB ELOVL6 BHLHE40 NPC1 FDPS SLC4A11
Column: pone.0105836.s014.xls-diseases_and_bio_functions-Unnamed_31

Genes (7): DBI EBP FADS2 CTSB IDH1 CLCN6 NPC1
Column: pone.0105836.s014.xls-diseases_and_bio_functions-Unnamed_32

Genes (7): LDLR ACACA LIPA PNPLA3 CLCN6 EBP HMGCR
Column: pone.0105836.s014.xls-diseases_and_bio_functions-Unnamed_33

Genes (7): HMGCR COL2A1 MT1E DHCR24 LDLR BHLHE40 DHCR7
Column: pone.0105836.s014.xls-diseases_and_bio_functions-Unnamed_34

Genes (8): SREBF2 DHCR24 FADS2 FADS1 FASN GH1 MT1E ACSL1
Column: pone.0105836.s014.xls-diseases_and_bio_functions-Unnamed_35

Genes (8): SREBF2 ACACA MT1E ACSL4 ACSL1 SGK2 NPC1L1 HMGCR
Column: pone.0105836.s014.xls-diseases_and_bio_functions-Unnamed_36

Genes (6): NPC1L1 NAMPT ACLY BHLHE40 SQLE MT1E
Column: pone.0105836.s014.xls-diseases_and_bio_functions-Unnamed_37

Genes (5): NPC1 SCD CLCN6 LIPG FADS1
Column: pone.0105836.s014.xls-diseases_and_bio_functions-Unnamed_38

Genes (5): CTSB EBP PRL NPC1L1 UCP2
Column: pone.0105836.s014.xls-diseases_and_bio_functions-Unnamed_39

Genes (5): MT1E DBI SCD IDH1 CTSB
Column: pone.0105836.s014.xls-diseases_and_bio_functions-Unnamed_41

Paper: PMC4143339
